Paper: PMC7214889
Source: Rummagene, which extracts columns of genes from supplementary tables. Genes are given as human symbols even where the study used another organism, and not in the table's order.

Column: atm-08-08-550.nxml--ID
Caption: The risk scores of prognosis-related immune genes were calculated with R software (**Table 1**)  The immune gene prognostic modelS100PS100A16CRABP1FGF2IGKV4-1SEMA4BIL11INHAINSL4ANGPTL4LGR4TNFRSF11AVIPR1SHC3
Genes (13): INSL4, CRABP1, SEMA4B, SHC3, LGR4, ANGPTL4, IL11, INHA, VIPR1, FGF2, S100P, S100A16, TNFRSF11A
